Paper: PMC9822106 (part 78 of 178)
Source: Rummagene, which extracts columns of genes from supplementary tables. Genes are given as human symbols even where the study used another organism, and not in the table's order.

Column: pcbi.1010761.s009.xlsx-Epi_GEMs-V1655
Genes (47): PHC3, ZDHHC7, ARL4C, SLC38A12, SCIMP, GMEB1, NUP210, LYPLAL1, APOBEC3C, TRMT2B, ACLY, ABI3, BKGD, RFTN1, TYK2, POGLUT1, TTC38, LDLRAP1, TTBK2, TMEM209, FDXACB1, F8A1, ENDOV, TBP, TMCO6, STAM2, ZSWIM9, PCNX2, ZNF292, HHAT, ATP6V0A2, LSM14B, ZNF212, OVOL1, CASP2, EGR1, LPAR5, MLLT10, EIF4E3, ANKDD1A, CTSO, CCDC144A, CSGALNACT1, SYP, APBB3, STX12, KMT5C

Column: pcbi.1010761.s009.xlsx-Epi_GEMs-V1656
Genes (46): ZDHHC1, USE1, ERO1A, ARMH3, XPC, LOXL1, CBX7, CEMIP, JAG2, MFSD11, RAMP2, ATXN1L, H6PD, EXOSC6, CH25H, WARS1, CAMKK2, C9orf72, SLC30A7, ZNF266, NINL, MRPS31, ANKMY1, SCAF4, DYNLL2, PGAP3, ZNF236, PRR5L, FAM167B, PCGF3, ARFGEF1, NLRX1, ULK2, KANSL3, BANP, TCTA, ATF1, INTS1, SPIDR, SP1, TRAF6, TAF1, DSC3, IGSF8, PHACTR4, KDM3B

Column: pcbi.1010761.s009.xlsx-Epi_GEMs-V1657
Genes (46): KDM4C, GIGYF1, SFSWAP, IER5L, THUMPD1, MAPK14, USP24, RUNX2, ADTRP, ASPSCR1, PPM1F, FEM1C, ST6GALNAC6, NUP50, U2AF1L4, ITGB2, ANKS3, ST3GAL1, QPCT, MLKL, ZNF440, PTPRE, RBM12, ANKRD13A, HYAL2, LARP4B, ATP13A3, GDPGP1, PIGG, HSH2D, AASDH, BAG5, SF3A2, CMTM4, RAD9A, ABCD4, ADAM15, DUSP28, WDR27, MARCKSL1, RNF38, SNX14, TLK1, TSC2, STK26, IRAG1

Column: pcbi.1010761.s009.xlsx-Epi_GEMs-V1658
Genes (47): PARP8, GGA2, IL2RA, PACS1, ESYT2, C1orf56, TAB2, DCUN1D1, FCMR, CRTC1, CCDC14, LIPT2, SMCHD1, RGS2, KIN, LRRC8C, RBL1, SNX27, RAI14, ZNF528, R3HDM1, VCPIP1, MCPH1, OTUD1, PPP1R3E, METTL8, MTERF1, ANKRA2, HYCC1, HSDL1, MGP, RASA4, VPS13C, CNOT11, HAS2, DUSP22, SPRTN, COL17A1, RERE, GNB5, PUS10, ZNF439, CYB561D2, ARK2N, ATXN3, KLHDC10, CD300LF

Column: pcbi.1010761.s009.xlsx-Epi_GEMs-V1659
Genes (42): NUP153, LMCD1, FAM111A, DMTF1, PRCP, FRMD8, PTCD3, DIDO1, TM4SF1, SLC38A12, ZNF761, PGM2L1, C17orf67, ICOSLG, CHMP7, MON1B, DSC2, PRCD, AKAP8, USF3, ECM1, NBN, CPNE2, C15orf40, TDRD7, SMCO4, SP3, NUAK1, RNF146, ALPK1, NCALD, DTX3L, CLDN14, ESYT2, MYD88, RPS6KA3, PHTF2, ZNF398, ZBTB35, NUP160, IGFBP4, ZNF7

Column: pcbi.1010761.s009.xlsx-Epi_GEMs-V1660
Genes (46): TSHZ2, WRN, ANKRD28, TIMP3, IRGQ, KIF22, SULT1B1, DEFB4A, ZNF507, CCL3L3, IFI27, COL3A1, LPGAT1, TNFRSF4, RASSF4, PECR, DYNLT2, SLC25A40, PATL1, ADNP, CDK12, MCM3, SUSD6, DCP2, SFI1, EPHX2, LY75, PSD4, HSPB1, CTSO, ASPSCR1, CDKN2AIP, CLCN6, P4HA2, SPHK2, USPL1, IGFLR1, TRAPPC14, PASK, NVL, SNAI1, TOX, ZNF564, CPA5, PPTC7, NMT2

Column: pcbi.1010761.s009.xlsx-Epi_GEMs-V1661
Genes (47): S100PBP, ICE2, SOCS5, SELENOO, AHI1, CYRIA, UBOX5, TMLHE, KYNU, NBPF20, KCNK6, ANKRD42, MMP13, AMN1, NFKB1, FMNL3, NKRF, DNAJC27, ORC4, DENND1A, KBTBD3, JARID2, PYGL, GNB4, AHNAK2, PMEPA1, AQP1, KDM5C, PEX1, PRKACB, SLC43A2, VCPKMT, PPIL2, SMOC2, CMTM4, MDM4, ASB8, SECISBP2L, DNAJA4, BAMBI, CYTH3, MSMB, TNFRSF11B, ANK3, NXF1, HIVEP2, STAT5B

Column: pcbi.1010761.s009.xlsx-Epi_GEMs-V1662
Genes (42): RANBP6, CYP4F22, AZI2, NOL12, SEC24C, PCGF3, SLC9B1, ZMYND11, PDS5A, INPP4A, FAM76A, KLHDC4, STAT5A, CRIM1, PIM2, TBC1D25, SLC33A1, AGO3, ZNF37A, PRPF39, JAG1, MAST4, MCM5, RAB11FIP4, RALGDS, HOOK3, SHTN1, PABIR2, H2BC5, BMP2K, PPIL2, RRM2B, MEF2A, BAG5, HGSNAT, DCAF5, SLCO2A1, TNK2, STEAP2, FLCN, BCL2, SUPT3H

Column: pcbi.1010761.s009.xlsx-Epi_GEMs-V1663
Genes (42): BCAS4, PSCA, RBM26, NPLOC4, CDK17, CPEB4, TFPI2, XCL1, TASOR, DNAJA4, VPS13D, CENPL, ACSS2, PCYT1A, TSPYL4, SIPA1L1, PRRT3, RIC1, AMFR, SLC30A7, FANK1, HYCC2, ID2, MED26, ZNF264, NTS, FAM219B, HIP1, AGR2, ZNF384, MAP1B, ADGRG1, USP36, MAP2K4, C2orf42, ARHGEF2, BIRC5, AKR1C1, PSEN1, SPAST, PODXL, RPS27

Column: pcbi.1010761.s009.xlsx-Epi_GEMs-V1664
Genes (46): PDE6G, RHBDD1, KIAA0319L, STMN3, EGR1, ERN1, POLR3E, MAML1, VPS13B, SOCS2, MCPH1, SLC39A10, FHIT, ENTPD4, SCO2, NSUN3, BTN3A1, ABCA2, CYB561D2, INAFM1, PIF1, SAMD9, KLHL27, ZNF514, ATAD2B, MTREX, HOOK3, GON4L, ZNF395, HAUS2, VMO1, AVL9, CCR6, ZFX, AXL, KIF3A, TSPYL4, AGFG2, KHDC4, EP400, SLC30A1, DCAKD, PREX1, RFXAP, SYNPO2, HCAR3

Column: pcbi.1010761.s009.xlsx-Epi_GEMs-V1665
Genes (46): HERC4, ADAT2, PALMD, RP9, ESR2, ACTN1, ADGRG1, CCAR2, CRYZL1, CCNY, TMCC3, ABCA2, IL10RA, NCOA1, ZNF142, FBRSL1, GABPA, ESF1, DISC1, GSR, WDR11, CC2D1A, ZNF678, CFB, ZRSR2, NRIP1, DCP1B, MAPRE2, BACH1, IL13RA2, RRN3, ANKZF1, INTS6L, UGGT1, GRIPAP1, FRYL, DOCK5, ARL14EP, MRPS31, ZNF786, MIB1, GOLM2, FKRP, GCC1, STX16, MED1

Column: pcbi.1010761.s009.xlsx-Epi_GEMs-V1666
Genes (45): PCDH1, SUMO4, SDR42E2, SLC25A20, CATSPER2, ADA, EIF3C, HSPA2, RASGRP3, TCN2, OMA1, FBXW7, HSF4, RARA, ATXN7, ZNF292, TRIM33, MIB1, CEP120, HPS4, THEM4, SESN1, REC8, SNX18, KHDC4, ZBTB48, LIMK1, PDZD8, MTHFSD, ENG, APCDD1, KRABD5, MEF2C, ATM, ZNF518A, TRMO, CTSC, CMTR1, LYST, UBR2, HSPB8, RHBDF2, SETD2, IFFO1, DGCR8

Column: pcbi.1010761.s009.xlsx-Epi_GEMs-V1667
Genes (41): MBTPS1, SSBP3, RC3H2, SLC37A3, MIOS, CYB5D2, NOL4L, TRIM39, ALDOC, DERL3, HMGCS1, PFN2, MICB, MON1B, IRF2BPL, DCN, CHML, NLRP1, OAS1, ANKRD17, SLC43A2, STK38, MFAP5, JADE1, CCNYL1, NPEPL1, DSTYK, PANK4, RALGAPA1, CDH5, LAMB2, PRDM15, WDR27, RELL2, PAGE2, SLC16A11, CENPT, ZNF821, RASA1, TCOF1, WWP2

Column: pcbi.1010761.s009.xlsx-Epi_GEMs-V1668
Genes (46): CRADD, PMEPA1, LZTR1, BTLA, ZNF688, DHX57, DDHD1, RAB12, NCCRP1, CDK11A, CAMK2D, COP1, TSLIG3C, CLCN6, ZNF776, ENC1, SVIL, TMEM191B, ARMC2, DPP8, FBXW7, TUBGCP5, PPP1R3D, HYPK, ACTA2, NADSYN1, ING5, ANO9, TBC1D14, HOPX, RBM33, CNOT11, ADPRM, POGZ, LIX1L, DIS3, LAMB1, BMPR2, TDRD3, MACIR, CCP110, DCLRE1C, LMBR1L, ZCWPW1, DNAAF2, KYNU

Column: pcbi.1010761.s009.xlsx-Epi_GEMs-V1669
Genes (45): PRPS1, MAP3K1, MIA2, SOCS3, PIAS3, PTCD3, TAFA2, EPHB6, MRI1, ZCCHC10, PLPPR2, ZNF76, KCNMA1, FRMD4A, IRAK1, OTULINL, MEX3C, PACS1, HES1, FUCA1, PPIP5K2, KIF19, ODAD3, DMXL1, TRPS1, KIF3A, UPF3B, ZNF431, TNNI2, CNOT8, ADGRF1, SMCO4, EID2B, METTL17, ZFYVE26, DNASE1L3, POLG, KIAA0930, FBXW7, CCNY, SOX2, C3, VPS52, ZNF552, CBLL1

Column: pcbi.1010761.s009.xlsx-Epi_GEMs-V1670
Genes (43): DHRS9, NKD2, ADPRM, CSKMT, PRR14L, CPNE5, SELENOP, CLEC16A, FMR1, PCYT2, SLC22A15, MAOB, TBP, BIRC5, INPP5B, PCOLCE2, NRP2, SLC2A1, DDX60L, DPF2, RASSF2, VIRMA, FUCA1, RBMXL1, KBTBD7, PDPR, TSPAN13, MTHFSD, ATF5, AKAP12, SYNC, NKRF, ANAPC1, SERTAD2, RREB1, DNMT3A, MSL1, BCAS3, PLEKHA1, GK5, CCND1, JADE2, C1S

Column: pcbi.1010761.s009.xlsx-Epi_GEMs-V1671
Genes (47): CD38, ZNF76, FOXN2, MIA2, ABCC10, ZNF551, CUX1, S100P, XRCC4, ZFP91, MAFK, SFXN5, NECTIN4, CGAS, ZNF394, ACP6, ACSL1, SUPT3H, PBXIP1, PLEKHA1, TMEM80, TMX3, MMP25, MAN1A1, ITGA5, RAB2B, STEAP2, ZBED5, NIN, CDKN2D, PAK1, NR1D2, SNX27, CRCP, ARHGEF2, ZNF267, KDM5D, ZBTB33, ZNF25, FRAT2, CSAD, SLF1, LIPE, ZBTB10, FYRD1, ZKSCAN3, CTCF

Column: pcbi.1010761.s009.xlsx-Epi_GEMs-V1672
Genes (44): RBM33, ZZEF1, OVOL1, PANK2, CEP350, CERT1, ANKHD1, FEM1A, TRAPPC11, C20orf204, CENPB, MT2A, LINS1, CYSLTR1, PAPPA, ITPRIP, ATXN7, ARNT, SMPD1, PRKACA, KLHL9, STRN, RFX3, CAAP1, MROH1, NUAK1, ZNF514, ETV6, PLXDC2, EED, ZNF544, EXOC2, DENND6A, PTGS2, ULK4, CEP250, CCL20, SDR39U1, PI4KB, FKRP, DDHD2, ZNF383, MBD5, IKZF2

Column: pcbi.1010761.s009.xlsx-Epi_GEMs-V1673
Genes (45): PIKFYVE, CBX7, ZNF267, STARD4, ZNF566, PDE4DIP, CTCF, ZNF597, NCALD, PPIF, PRPF18, TMEM91, SELE, HIPK1, CES2, ANGPT2, SLC25A45, SHROOM1, XPO7, FAM13A, RALGDS, FBXO44, SUN1, ATXN7, YY2, EXOSC6, MZF1, KRABD5, NEDD9, CAPN15, SNX10, TENT2, NCOA3, TBP, NOTCH1, POGZ, KLF11, RNGTT, NFATC2IP, ZNF274, CD69, YBEY, ITCH, DRAM1, VPS33B

Column: pcbi.1010761.s009.xlsx-Epi_GEMs-V1674
Genes (44): MKLN1, GAK, RC3H2, FBXO48, KIF21A, H6PD, HIPK2, OAS2, MLLT6, VPS41, SOX9, ZNF75D, MAP3K3, WDR27, UBA7, HERC1, TGFBRAP1, SH3YL1, CYB5R1, LPCAT1, CNOT8, C10orf95, GARRE1, FBXO46, APOL1, ZBTB4, DAAM1, VEZF1, MAP3K12, ERO1A, TMEM209, TASL, R3HDM2, BMP2K, CDK13, PRKAB2, TRIM8, SFXN3, LDLRAD4, FTL, ABCA7, ZBED4, DIS3L2, LEPR

Column: pcbi.1010761.s009.xlsx-Epi_GEMs-V1675
Genes (44): STK38, TSPAN1, ETNK1, ACSS2, FAM76B, ARHGEF26, INSIG1, HUS1, KCNJ2, PTPRN2, ACOX1, FBXO41, DENND10, OTUD3, GSR, MAP3K5, FASTKD5, ITIH5, EFNA5, CYGB, ADGRF5, APOE, ZCCHC2, P4HA2, FGR, SENP1, ABCB7, MYADM, ANGPTL2, CLSTN3, CCDC71L, MTF1, SLC36A4, GOLGA4, JMJD6, VRK3, KLHDC7B, UMAD1, KLHL21, PUS7L, CA11, TFPI2, AKR1C3, AHI1

Column: pcbi.1010761.s009.xlsx-Epi_GEMs-V1676
Genes (45): CHRNA1, INPP5A, ZNF407, EP400, CYB5R5, UBR5, POGK, DHX57, ELL2, PHTF2, EOMES, LRRC26, CLK2, ETV2, NT5C3A, H3-5, AP5B1, MED15, STXBP3, IL1RAP, KCNMA1, GCLM, ZBED4, UMAD1, ITGB2, FBXO3, NPAT, STX3, THAP1, ZNF646, RETREG3, GKAP1, MYD88, NEIL1, ADGRG1, LRP2BP, ATP2A3, EPHB6, E2F3, CEPT1, CPE, ZNF282, CDK17, KLC1, ASXL2

Column: pcbi.1010761.s009.xlsx-Epi_GEMs-V1677
Genes (43): ZNRF2, BRWD3, CITED2, TENT4B, PI4KB, JDP2, XPO6, ATE1, AKTIP, NEK9, WDR54, OBI1, PRKX, RPGR, RAPGEF1, PAN3, SERTAD2, ZNF136, YLPM1, FMO5, RFFL, TYMS, HMG20A, TGFBR1, H2BC21, RMDN2, CABIN1, METTL4, CLEC5A, MYB, ZNF764, MID1IP1, CARF, CYBRD1, HCFC1, CISH, PTGS2, EXOC2, ENGASE, KDM6A, PPFIBP1, PPIL2, CXCL16

Column: pcbi.1010761.s009.xlsx-Epi_GEMs-V1678
Genes (45): NLRC5, SMAD7, NECAP1, TRIM39, MAU2, CHRNB1, SLC25A44, GSR, VTI1A, UNC119, MANBA, KIAA0586, NISCH, HCFC1, URI1, ATAD2, JOSD1, KANSL1, FBLN5, PIK3C3, LGALS8, ZNF37A, BLNK, ZBTB38, GGT5, CD38, BCL3, OMA1, ITGA5, PCNX1, ZNF480, TRIM4, PATZ1, DUSP18, ZBTB37, AFTPH, ANKRD17, GDF11, C21orf91, ZNF44, TSPYL4, EP300, DDI2, FGF7, TLE4

Column: pcbi.1010761.s009.xlsx-Epi_GEMs-V1679
Genes (45): CKAP4, ARL8A, CA9, PITPNM2, FOXO1, ELMO2, ORMDL3, DNMT3A, AGGF1, VIPR1, AP1G2, CCDC80, CAPG, STRADB, PRKD3, SCN1B, SAMD3, ZBTB7B, XPO6, ELL, TAF4, ANKRD52, TNNT3, DES, BLNK, PODXL, ANGPTL2, PCMTD2, RFNG, ZBTB4, KRT19, NQO1, INPPL1, ITFG1, KAT6A, SNX27, TMCC3, KBTBD2, ANO6, OSBPL10, ITFG2, HOPX, GTPBP10, CCL3L3, SLC12A6

Column: pcbi.1010761.s009.xlsx-Epi_GEMs-V1680
Genes (46): THAP1, NOL12, ZC3H12A, CXXC5, OCEL1, PPP6R2, TENT4A, TMEM170A, G0S2, FADS3, PRMT9, TBC1D2B, TPRG1, SHLD2, JAK3, CSF2RB, CXCL10, DAAM1, GEMIN7, D2HGDH, MBOAT7, ARRDC3, RPRD2, SP1, THSD1, MINDY2, GATA3, WARS1, EHBP1L1, PIK3C3, ESCO1, TCP11L2, RUNX1, EMP2, DBT, MBTPS1, KDM4B, NPTN, CLCN7, GRK5, ERCC5, XYLT1, EXOC1, NUAK2, FOXO1, ACSL4

Column: pcbi.1010761.s009.xlsx-Epi_GEMs-V1681
Genes (46): TDP1, AGFG2, PDP2, ZNF394, SLX1A, APBB3, HAS2, CWC25, COL9A3, SWAP70, EIF4E3, EXOC1, ARIH1, SCN1B, CPEB2, PIK3CA, CGRRF1, MTMR3, KBTBD3, ESYT2, MLLT6, NCF1, MRTFB, SNX10, GALNT7, TRMT10B, C6orf47, ZNF573, HARBI1, PDE4DIP, MRE11, MTF1, CPVL, PHC1, GKAP1, AGTPBP1, TLK1, KIF22, R3HDM2, BKGD, USP36, HASPIN, SMCR8, ATP9B, MCRIP2, KCNG1

Column: pcbi.1010761.s009.xlsx-Epi_GEMs-V1682
Genes (45): NAP1L5, ZNF692, PPIF, TGFBR3, AGL, IL6R, FDXACB1, POLR3A, TUT1, CDK6, RNF220, PARP10, CREBZF, HIPK1, CAMKK2, CLASP1, IRS2, AP2B1, PATL1, PSPC1, STARD4, GNPAT, EPC2, PSD4, ZKSCAN8, RFNG, MYLK, SLFN13, RHOT1, ZMYM3, CPNE2, RBP1, ZNG1E, SIRPA, FRMD4B, KIF22, NPAT, FIZ1, ULK4, BMP2K, CLIP4, CA11, BTG2, AP3M1, ZBTB26

Column: pcbi.1010761.s009.xlsx-Epi_GEMs-V1683
Genes (47): TUBA1A, TRMT1, PARP10, SPRY1, SLCO4A1, SDC2, CNOT4, EAF1, SPON1, PAXBP1, SYNJ2BP, TLR5, RFX7, MLYCD, CC2D1A, ZNF606, FCER1A, STAB1, BRPF3, TNFRSF18, KIAA1143, PPWD1, ARRDC4, FRZB, IRF2BP2, PCSK1N, CSTF2T, ATF1, ANKRD49, PPP2R5E, VPS41, IL1R2, RAP1GAP2, GLMN, MSMB, SCAF8, TTBK2, BBC3, PURB, FASTKD5, CCDC32, CKAP4, NNT, CUL2, OSTM1, GIGYF1, RARA

Column: pcbi.1010761.s009.xlsx-Epi_GEMs-V1684
Genes (44): KIFC2, STRN, GLUL, MALT1, ZCCHC8, LGALS7B, TNKS2, NIPBL, KDM6B, RARRES1, C2orf42, TCOF1, IST1, MAGIX, ZNF680, GDAP2, NFKB1, CEP192, TAPT1, PIM2, VEZF1, KLHDC10, OXR1, DCAF5, ARPIN, CCDC144A, HCAR3, MMD, KBTBD2, RUNDC1, CABIN1, C1R, GPD1L, EMSY, VPS53, BBS9, LMO7, MMP23B, SNRK, PPP3CB, YBX3, ETNK1, PLAAT2, ITGA2

Column: pcbi.1010761.s009.xlsx-Epi_GEMs-V1685
Genes (46): LYSMD3, POLI, RASD1, CRABP2, MCF2L2, AFAP1L2, PHF7, NCKAP5L, BORCS5, SERPINE1, POFUT2, ENPP4, STXBP6, GSTA1, PITPNC1, KMT2D, STS, HELLS, MMAA, PEX39, ADAT2, USP47, INPP5A, DHX57, SELENOO, TRPS1, DHX40, TPK1, FLVCR2, LEMD3, SLC35E1, MYCT1, COL18A1, ARL14EP, CCDC50, ZBTB22, PNPLA8, CYB561D1, CTBP1, CALD1, SMPD3, RIF1, APOL3, CPNE8, PTPN9, OGFRL1

Column: pcbi.1010761.s009.xlsx-Epi_GEMs-V1686
Genes (45): PUM1, NRL, DOCK9, DHX40, FBXO38, ZNF263, ZSCAN18, JAZF1, IL7R, UACA, HYPK, RAF1, DGKH, FBXO34, CCDC97, ATG2A, PTN, TMCC3, CEACAM4, LAYN, PECR, SMCO4, ZBTB18, GAS7, IL1R2, C6orf47, LRCH3, PIP5K1B, MAPRE2, ZNF7, KLHL2, PHF3, TMEM120B, DCAF16, ADH7, ZNF148, ARHGAP24, IFI30, ZNF83, MON1B, AREG, ELL2, ZNF75A, RNF130, ARHGEF7

Column: pcbi.1010761.s009.xlsx-Epi_GEMs-V1687
Genes (44): ENC1, CLCA4, TENT4B, H6PD, GPALPP1, HAGHL, N4BP3, COL4A1, RBM12B, MIS18BP1, CLIC5, XRRA1, FAS, CUX1, SERPINB5, NRGN, SENP7, WDTC1, FFAR2, PPM1D, DDX39B, ABHD18, DAAM1, FBXO31, ARAP1, AMMECR1, LPGAT1, TARBP1, S100PBP, TSC2, ZNF703, WDR5B, PEX26, SCRN2, UBR3, LY6D, ABCB7, BST1, MRPL38, DHX37, NFATC1, GTF2H2C, AMN1, ZNF407

Column: pcbi.1010761.s009.xlsx-Epi_GEMs-V1688
Genes (45): TRIM4, NACA2, PLAAT2, INHBA, H1-3, NCOA1, ST6GALNAC6, INTS8, CAMKK2, TBC1D25, SECISBP2L, CREBBP, LYST, KLHL12, SLC16A6, ZNRF2, CCL21, ZBTB41, CAPG, RC3H2, GXYLT1, AHCYL2, FOS, CD40, MLLT6, LY86, NMT2, C2orf68, ZSWIM6, AOPEP, NIBAN2, SUGCT, LOXL1, OTUD7B, NFAT5, CALHM2, HVCN1, NSF, DOK3, RNF111, ELL2, CSGALNACT1, ABRAXAS1, FDXACB1, ZNF148

Column: pcbi.1010761.s009.xlsx-Epi_GEMs-V1689
Genes (43): ASAP1, SOS2, NEK8, TIFA, DST, HELQ, TRPS1, TMEM106B, ZNF264, SLC25A24, C11orf96, XPO7, SCAI, TMEM260, TMEM191C, PPP1R9B, PHF12, ZXDC, LGALS7B, FUT8, PBXIP1, ULK1, NVL, LYRM1, ZNF571, DYNC1LI2, LYRM7, MEPCE, CBX4, APOBEC3A, RASGEF1B, CAPN7, DTNBP1, TXNIP, KIZ, PGAP1, WHAMM, SUN1, ZNF518A, LY75, ZNF414, CUL4B, MED13

Column: pcbi.1010761.s009.xlsx-Epi_GEMs-V1690
Genes (46): ST3GAL1, KBTBD8, FBXW4, EXTL3, H2AC8, ATP11A, PTN, MAP3K11, USP33, ARFGEF1, TGM2, C3orf38, KIF13A, NSUN3, ZNF397, APOBR, SELENOO, IGF2, SERINC5, MARK2, EDN2, H6PD, LRRC8B, CUL9, ATG7, CYP24A1, LRIF1, NAPB, LYRM1, GPM6B, ZNF800, AMPD2, NOL9, TNFRSF10D, TOB1, GMFB, ZNF700, NOTCH4, BTAF1, SLC25A42, SPOP, RGS2, SLF2, HEXD, UBR2, SLC27A3

Column: pcbi.1010761.s009.xlsx-Epi_GEMs-V1691
Genes (38): CAMK2G, EML3, CD36, PIK3CB, TRIM8, GCLM, FBXO21, MKNK2, TNFRSF21, ZCCHC10, FHIP2A, IQCB1, ZBTB2, IRAK4, SERPINE2, ELF4, RNF111, C18orf32, KLHL25, MXD1, NOL12, SPMIP8, SGSM3, GALNT1, KIF13A, PDE12, PILRA, TDRD7, PAXBP1, ZNF426, CRTC2, BEX5, AVL9, SFT2D2, ZDHHC1, PDP1, KCTD18, FYCO1

Column: pcbi.1010761.s009.xlsx-Epi_GEMs-V1692
Genes (44): H2AZ1, PDE7A, OXNAD1, TBC1D5, FOXO1, NABP1, TSHZ2, ACSF3, NFKB1, ACLY, PKIB, GNG4, TCP11L2, RPS6KB1, TRIB3, EFNA1, SLC7A7, IGF1, TRAF3, AKR1C1, TARS3, DBF4, TENT2, EHBP1L1, NPEPPS, IRF2BPL, TMEM91, UBXN7, SIGLEC10, RGP1, XPNPEP3, SDC1, SLC16A6, PBX4, ANO6, MYBL1, ERCC6L2, MKI67, TBK1, DHX37, KLHL26, ZNF628, FBLN7, B3GNT2

Column: pcbi.1010761.s009.xlsx-Epi_GEMs-V1693
Genes (43): MFHAS1, ZNF800, CLEC14A, RASSF6, CLSTN1, ZNF335, SLC25A44, UBN2, CLOCK, NLRP2, SMAD5, CCDC126, ZBED6, PGAP6, PHF12, ZNF84, MTMR3, CEBPB, PLCL2, CTSC, MFSD11, RERE, NKD2, PATL1, KLHL28, SCAF4, SSBP2, ZNF302, IL36G, MT1G, DTNBP1, ICA1, CREB1, SDR42E2, ZNF784, MAP3K7, AKAP8, E2F5, APOOL, EPS8L1, RHOBTB3, TBPL1, WDR59

Column: pcbi.1010761.s009.xlsx-Epi_GEMs-V1694
Genes (45): ZNF142, MED16, PLOD2, CALCRL, ZNF273, DCAF16, RFFL, ABHD5, CCL18, TANGO2, TTC38, TRUB1, NPIPB5, KIAA0586, CDH13, SMC1A, RUNDC1, AKAP8, VPS41, F8, CHRNB1, ARID1A, LOXL1, CA5B, FAM184B, FMNL3, C3, NRP2, DNAAF2, WDR76, CAAP1, SOS2, LAMP3, SPAST, NEDD1, NEK7, ZNF236, EPS15L1, RBM43, COG3, NUP210, CNOT10, NMT2, ITGB6, INPP5F

Column: pcbi.1010761.s009.xlsx-Epi_GEMs-V1695
Genes (48): CYB5R1, FOXO3, MOSPD2, TWIST2, USP53, PDE4D, SGSM1, KDM2B, ZNF701, ENTPD4, SLF1, GMEB2, DENND10, LRIF1, IRS2, PLPP3, MMP3, GZF1, CATSPER2, CMTR1, PBX2, SOCS1, DCP1A, ELF4, DCP2, U2AF1L4, DPEP2, TMEM120A, ARMH3, FAM25A, TAF8, IL17RA, RAD54L2, TLE3, RBM12B, PHF6, VAV1, FKRP, MKLN1, ATG9A, ORC2, SCAI, CHORDC1, COG5, BRPF3, MSL2, ATG14, USP9Y

Column: pcbi.1010761.s009.xlsx-Epi_GEMs-V1696
Genes (43): MT1G, XPA, DCAF16, BORCS6, PTPRE, USP47, SMARCD3, SLC6A6, C5orf63, TMUB2, ING5, RARRES1, SLC8A1, CCDC71L, SPRR2G, NMT2, PRPF3, CSAD, NECTIN2, PRSS57, FBXW4, MAVS, SETX, ORC4, PLCB2, FXYD6, RNF216, FBLN5, CTSK, XRN1, RFX3, SLC25A38, TMEM161B, NR2C2, CACNA2D4, TCF7, SLC27A3, R3HCC1L, ODAD3, PIGB, WDR44, TMEM192, HIPK1

Column: pcbi.1010761.s009.xlsx-Epi_GEMs-V1697
Genes (42): CDS2, ULK3, ACAP3, RIC1, PRKCH, BBS2, MAP2K7, RRAS2, YJU2B, CALCRL, TOB2, CCND2, MROH1, ZNF595, SLCO2A1, GPR82, BPGM, BRCC3, RFX7, SLC7A5, PAXBP1, LIX1L, ANGPT2, RAB31, CUL9, EFR3A, POGLUT1, DEFB1, HSPA1B, SC5D, RAB33A, ISG20L2, UXS1, TTC21A, MBOAT1, ITCH, ID4, FRMD8, TMEM60, CLN3, MMP2, MPP1

Column: pcbi.1010761.s009.xlsx-Epi_GEMs-V1698
Genes (45): AOPEP, ABCA1, NR3C1, DCAF1, PCGF3, LYRM7, SLC25A24, ESAM, SPHK1, HOMER1, FBXO21, PDK4, NEIL2, PRKRIP1, PRKCQ, SNAPC1, FASTKD5, CYB5R1, ZNF680, ST3GAL2, SLFN13, ZNF384, DUSP2, PPFIA1, HPS1, EFNA5, MID1IP1, LYPD3, ZCCHC2, ZNF507, ZNF669, ZNF764, MVD, BLTP3A, YTHDC2, ACSM3, ARHGAP27, PTN, NRDE2, KLHDC4, KRT80, GOLM2, DAB2, CFD, ZNF675

Column: pcbi.1010761.s009.xlsx-Epi_GEMs-V1699
Genes (44): PDE12, ERMP1, MEF2D, GNB4, SLC71A2, C2CD2L, TMEM120B, STYX, ERO1B, CXADR, TASOR2, TNRC6A, S100PBP, APLN, GSPT2, CEP162, TUBD1, LRRC14, TSPYL4, FBXL17, NEIL2, KMT5C, USP6, DUSP4, PRMT9, ABCD4, ACYP2, SRGAP2, CTCF, ICAM1, ITGA5, TRIM25, STXBP4, CDK19, WIPF2, FAM111A, EHMT2, GLCCI1, PI4KB, PHAF1, TMEM41B, ABHD3, MLYCD, KIF13A

Column: pcbi.1010761.s009.xlsx-Epi_GEMs-V1700
Genes (39): NEMP2, GPHRB, MXRA8, ATAD2, SPTLC2, AGR2, CRADD, APH1B, ITPR2, TFDP2, CTCF, TYMP, TMEM41B, MAP3K1, CSTF2T, C12orf75, IGF2, EFR3A, MADD, TNFRSF13C, INO80B, ARMC7, TNKS, ZNF692, ZNF273, STK38L, P4HTM, TMEM33, CNNM2, DIP2B, CASP2, TCTA, AGL, HIP1, TAF13, FBRS, ZNF76, AZI2, ZNF552

Column: pcbi.1010761.s009.xlsx-Epi_GEMs-V1701
Genes (42): MAPKAPK2, CLEC5A, C1orf174, NFYA, RNF41, KLHL3, KAT7, COCH, PPP3R1, TENT2, SENP6, DICER1, COG8, DNAJC16, ZDHHC21, ITFG1, PPM1D, CAPN7, ARHGEF11, BCOR, ABHD17A, HUS1B, AKR1B10, CHST2, HECTD4, TTC39B, BTAF1, C19orf47, CDCA7, TMEM106A, ZMYND11, PTPN12, TBC1D5, BCL3, ERO1B, FAM53C, SCYL3, STEAP1, RAB29, TBL1X, NCOA4, SIN3A

Column: pcbi.1010761.s009.xlsx-Epi_GEMs-V1702
Genes (44): TCF20, ERMP1, ZMYM6, PIP4P2, VPS50, SETD1B, F2R, GOLPH3, DPF2, STRADB, NRL, SRGAP2, LRRN3, CDK13, CWF19L2, ACAA2, SULT1A3, TMEM176B, DHX58, POLL, ZNF345, ZNF865, SLC31A2, ATXN1L, ACTB, DCAF15, QRICH1, CENPF, FCGR3A, DDHD2, TAGLN, SETX, IL1R2, VPS45, PECR, SSBP2, PTGS2, NRAS, GATAD1, PABIR2, CKS2, ZNF395, ZSCAN25, ZNF117

Column: pcbi.1010761.s009.xlsx-Epi_GEMs-V1703
Genes (39): MTSS1, FHIP1B, SCAI, MADD, HEG1, DENND1C, CENPF, S100A14, MLLT3, ZNF397, MSRB1, ATP5MGL, BORCS5, TMPRSS11D, ATG9B, SNX14, MT1F, HILPDA, DNMT3A, STARD4, CLIC3, LEPR, RNF24, YTHDF3, TBC1D31, NAB1, DOP1A, ATG7, DMKN, KLHL21, ATXN7L3B, ANGPT2, DUSP14, USP25, DENND2C, RASA4, MFGE8, SDR39U1, TMEM181

Column: pcbi.1010761.s009.xlsx-Epi_GEMs-V1704
Genes (41): TNIK, RUNX2, CDKN2D, ULK1, CNOT6, ALDH3A1, TRIOBP, DNAAF2, S1PR3, BMF, SPOPL, CCNT2, SPARC, RANBP9, ZC3H7A, GGA2, GAPVD1, OPN3, TASOR2, VPS26B, STRN4, BICD1, CTSZ, CCAR2, CNPPD1, HILPDA, CABLES2, ZSWIM8, DENND11, XCL1, RAB8B, MTSS1, EBI3, ARAP2, PLAUR, WNT10A, KHDC4, MCTP1, VRK3, CLCN7, DOP1A

Column: pcbi.1010761.s009.xlsx-Epi_GEMs-V1705
Genes (42): HERC5, ADA, ALS2, TIPE1, ZNF844, CLASP2, DTX3, FANCB, LTC4S, PCED1A, NUP50, CHCHD6, ZBTB38, FAM53C, CRCP, EFEMP1, IL4I1, PRKACB, NOTCH1, ZSCAN9, SYCE1L, SUPT6H, LPIN2, PLTP, OSTM1, DHX8, S100PBP, TPD52, HYAL2, PTGDS, KDM6A, CIC, SPIN4, ZNF707, SUGP2, FCHSD2, PGGHG, AMDHD2, ACLY, ASB1, LPAR5, TMCC3

Column: pcbi.1010761.s009.xlsx-Epi_GEMs-V1706
Genes (45): ZC3H7A, EMP1, CWF19L2, CD38, MRTFB, MANBA, DBT, RPS6KA4, UBR1, DENND10, KIF13A, NXPH4, PSPC1, IVNS1ABP, WASHC2C, TNRC18, GPATCH1, ZBTB33, TOR1AIP1, OCLN, AREL1, ZNF518B, ULK1, SNX10, TMEM41B, SLC25A30, MTO1, SLC7A7, RABEP2, CCDC28A, HCFC1, ATAD2B, PLK1, PIGR, ZNF251, TUBB2B, SGIP1, ZNF8, TMEM65, TAF6L, PGAP1, MEPCE, SPARC, SLFN11, THAP7

Column: pcbi.1010761.s009.xlsx-Epi_GEMs-V1707
Genes (45): KLF16, MTMR10, ZBTB11, HIPK3, RECQL, ERAP1, MUCL1, LGALS8, MUC1, PRMT7, TMUB2, FBLN1, ADCK1, LAIR1, CEP85L, MAVS, DENND4B, SERAC1, DDI2, HUS1, ITGAE, NOL10, GNL3L, NXPE3, SNED1, SQLE, TARBP1, SSH1, ZNF274, SPINK2, LATS1, USP9Y, NADK, EDEM3, HCAR2, EEIG2, PM20D2, SMARCC2, AZI2, OXR1, ZBTB44, CHM, ABCA4, EID3, GMEB2

Column: pcbi.1010761.s009.xlsx-Epi_GEMs-V1708
Genes (46): C1QB, TBX1, VWA1, MKLN1, FBXO28, FASTKD5, SETBP1, CDK11B, RSAD1, APOBEC3F, PYGO2, TACC3, TSLIG2, MNDA, SNX13, KICS2, ANKRA2, SYS1, NAGA, C1QTNF3, R3HDM2, CCDC50, CAPN15, ZNF512, WDTC1, F3, CENATAC, INPP4A, STATH, ZFAT, PHF8, TMEM260, HIP1R, ZNF524, XAB2, MNMIP1, BDP1, NUDT19, ZNF783, ARHGAP1, TK1, AHI1, METTL8, CEP78, ZNF766, MKI67

Column: pcbi.1010761.s009.xlsx-Epi_GEMs-V1709
Genes (47): IRF7, CLMB, ZNF879, MBD5, SNAI1, NPEPL1, DSTYK, MAP1LC3A, CERK, PCSK5, NEK9, COG8, SAMTOR, ZC3H6, WFDC2, H3-5, S100P, EPHA2, ZNF708, GCNT1, PRKACB, TBC1D20, NFATC2IP, SYS1, C18orf32, ARHGAP17, PPP1R10, PWWP2A, DCUN1D1, RGS2, MRPL38, L3MBTL3, GMEB2, ZNF384, IFIT2, VPS13D, TNFSF10, RIPK2, FAAP100, PGM2L1, TTC22, FABP5, SFXN3, EPB41, ZNF224, BDKRB2, SYK

Column: pcbi.1010761.s009.xlsx-Epi_GEMs-V1710
Genes (47): TTC39B, TASOR, CIC, HEATR3, IL11RA, ZNF551, RBM12, SPOPL, GATA3, SRGAP2C, RGS14, ZSCAN26, KRABD2, SHPRH, PRKAA1, DEFB1, FNDC3B, ITGB4, RHOV, MCTP1, S100A7, KIF13B, NMB, ORC2, ZNF597, FRAT2, EMSY, ANGEL2, ZNF587, MED26, PRKCH, EML3, ZNF28, DMTF1, TLE1, NAF1, ANKRD36, ATP6V1E2, ATP9B, TRAPPC2, DIDO1, KLHL9, ZNF559, ABHD10, TP53INP2, ZNF721, NAGA

Column: pcbi.1010761.s009.xlsx-Epi_GEMs-V1711
Genes (45): SLC35A1, S1PR5, KLF11, ERO1B, XBP1, SMG6, CHCHD6, ZNF740, ITIH5, CCSAP, BDP1, TATDN2, UACA, HPS1, KDM6A, NIN, SNTB2, RAB2B, TSPAN4, SMOX, TASOR, PLEKHF2, ZNF394, SEMA4F, ALG12, NUP58, ZNF14, CACNB1, OXNAD1, SHD, PRPF3, TMEM245, UIMC1, ISG20, C1orf56, MICAL2, ADAMTS1, FXYD1, THUMPD1, PPP6R3, PTAR1, SNAI1, TFE3, IRF9, SMG5

Column: pcbi.1010761.s009.xlsx-Epi_GEMs-V1712
Genes (44): PI4KA, SPEF2, ZNF605, CPNE8, APOC1, GLMN, AFF1, MAST3, PTGDS, LPAR2, PPIP5K2, OSM, CWF19L1, ABCA2, MAGT1, KIAA0825, RANBP2, CCDC57, SLC38A12, STK26, ERRFI1, WDFY1, SPIDR, TRMT6, DDX10, RUNX3, FANCB, SYTL3, SGSM3, GPR84, DSC2, TK1, SZT2, NBPF11, ZNHIT6, RP2, TAF13, ITFG2, INSIG1, NINL, NIN, RC3H1, PER1, MEPCE

Column: pcbi.1010761.s009.xlsx-Epi_GEMs-V1713
Genes (40): RNF14, BICD1, CCP110, NOMO1, ABL2, PUM1, STARD9, ZNF277, FHL1, FAXDC2, C1orf174, KRT6A, ZNF155, TARBP1, INAFM1, HYCC1, CLK4, SUPT20H, MMP1, MTFP1, RHOQ, SH3BGRL2, CDAN1, ATP2B4, ZNF654, EIF5A2, MNT, DNASE1, STN1, CACNA2D4, ZNF317, DPYD, H2BC11, SPAST, TFCP2, PGBD4, R3HDM1, PRMT2IP, SSBP3, PCNX2

Column: pcbi.1010761.s009.xlsx-Epi_GEMs-V1714
Genes (44): RNF141, SLC30A1, UHRF2, COXFA4L2, ZHX2, SERINC5, MAP3K8, MAP9, TCTN3, TEP1, GABBR1, HBA1, SWAP70, SIPA1L3, TRUB1, PTPRN2, ITGAE, C2orf76, FKBP4, NUFIP2, CREB5, AGFG2, NID1, RAD1, SLC24A1, PPWD1, GNB5, TMTC1, IL17RA, BRD10, ZNF383, ARID3A, SLC7A6OS, TRIM8, F8, RASSF2, ZNF37A, XBP1, NSUN3, TMTC2, ZGLP1, ACSS1, TUBA1C, ABCD4

Column: pcbi.1010761.s009.xlsx-Epi_GEMs-V1715
Genes (46): CBLB, C2orf68, BAHD1, SBF2, FBXO38, RCAN1, FOXK1, LCN2, ZNF273, THSD1, IST1, GRAMD4, CYB5R5, TOR1AIP2, IFIT1, TRIM14, SUCO, STXBP2, BATF3, DXO, DMXL1, YTHDF1, PIK3R3, ZFYVE16, ZNF266, CHUK, EMILIN2, RGS2, KPNA5, TANGO6, REC8, ESYT2, HDIP1, PPP6R2, ZNF507, SLC35A3, RERE, GTPBP10, FCSK, CCDC28A, LRCH3, NEK7, HOPX, TYW5, MRPL53, CHERP

Column: pcbi.1010761.s009.xlsx-Epi_GEMs-V1716
Genes (45): CREB5, LRBA, B4GALT5, HDAC7, PTGS2, CPM, TINAGL1, SENP1, MCOLN1, PAQR7, RNF6, ARHGEF15, HAUS2, PIAS3, ZBTB22, ATE1, FAM110A, CCDC28A, ZNF461, RASGRP3, ZNF654, MAP2K6, PIBF1, CCDC57, CENPB, PEAR1, MCTP2, ZCWPW1, SLC8A1, GAB1, ZFP30, TMEM120A, WDTC1, MTMR4, SETX, MSL1, AHI1, SESTD1, ACACB, MCRIP2, C17orf67, TRIM4, DRC8, LMNB1, DYNLL2

Column: pcbi.1010761.s009.xlsx-Epi_GEMs-V1717
Genes (45): ARID2, HMG20A, SMC1A, ZNF274, RMND5A, AMN1, MMP10, TRIB3, LCOR, ITFG1, MTREX, DUSP5, TTPAL, STAM2, BRD3, XKR8, CRTC1, DTNBP1, CD38, ENG, TTL, NICN1, CARNMT1, ENGASE, RNF214, PPFIBP1, POU2F1, CACUL1, FBXO11, DTX3, DENND4C, CPPED1, ZNF227, MAP7D3, PHKA2, TMEM88, EXOSC6, WDR54, DGKH, FMOD, RHBDF2, ZNF160, ZNF646, PRIMPOL, EDEM3

Column: pcbi.1010761.s009.xlsx-Epi_GEMs-V1718
Genes (45): AGO1, LMOD3, PSPC1, ANKRA2, CLEC16A, NR2C2, SERPINH1, SPRR1B, DENND10, DENND4C, RNPC3, PKIG, KAT8, SLFN11, TYW5, TMEM63A, LYL1, ZNF891, SBNO1, WASHC2C, KBTBD2, NLK, DLG4, ZNF451, SLC23A2, ZFP91, ZNF845, TRIM59, ARHGAP12, IL1RN, CSKMT, MLYCD, SKI, RAB12, NAA40, MEPCE, OSBPL7, SLC25A36, ATXN7L2, MTERF2, LYRM7, CLASP1, AP4B1, ZNF217, GAN

Column: pcbi.1010761.s009.xlsx-Epi_GEMs-V1719
Genes (46): ZNF518A, AFTPH, RAB24, DAB2, CLU, NR2F1, HEG1, NAA30, TMEM158, RRM2B, HIPK2, STK38, TTF1, TBK1, RAB37, TLNRD1, RAB1B, TNFAIP3, SPATA20, FBXW7, CPEB4, RAB9A, WDTC1, DENND2D, ADARB1, CA9, PUS10, CCSAP, PCYT2, C18orf32, ACTB, AQR, HS3ST1, VPS18, TAB2, PPTC7, GEMIN7, RHOT1, SLC35E1, OSBPL11, UMAD1, MCM3AP, TCFL5, WDR11, RCOR3, ECD

Column: pcbi.1010761.s009.xlsx-Epi_GEMs-V1720
Genes (43): TF, RGPD5, CPNE8, CBL, BRD1, EHF, ZNF644, GATA3, ACYP2, GTF3C1, RBM14, FAAP100, TBC1D25, ITFG1, ZDHHC18, ZNF77, ZNF688, NABP1, CRCP, PUS10, ARK2N, TSLIG2, WASHC2C, ZCCHC8, GAS6, LIPA, MIDEAS, PDS5B, POU3F1, CTSB, ZBTB18, DENND2C, SCAMP4, CNTNAP3B, TAOK2, GK, CFB, CDK17, RNF214, ZBTB35, GBP1, ARID1A, ZNF587

Column: pcbi.1010761.s009.xlsx-Epi_GEMs-V1721
Genes (43): SEL1L, EML3, IGFBP5, PSPC1, IFT38, BBIP1, ING5, AGO2, ZNF800, RANBP6, ZNF845, ARMCX5, SYNGR1, FBXO28, C1orf174, VWF, MLLT3, KHDC4, HELZ2, THAP7, PTPN22, SFSWAP, HNRNPLL, USP25, NMT2, BICDL1, IDNK, NUDT7, ZNF570, ACE, CHML, THADA, FCER1G, CYP4V2, FZD10, CYRIA, NSF, CRYZL1, SGMS1, CREM, SCLT1, NR2C1, BLVRB

Column: pcbi.1010761.s009.xlsx-Epi_GEMs-V1722
Genes (46): RFX5, FAM76B, ZNF75D, GGA2, WWC3, UPP1, ZCCHC10, ANKH, MTERF2, FEM1C, FGD4, TRAK2, RNF144B, MAFB, ZNF783, CBLL1, NCOA7, PYGO2, ZNF688, RCHY1, CXorf38, HAVCR2, GCC1, CALHM2, PFN2, TADA2B, C12orf75, ZSWIM8, COQ7, GJB2, LRIG2, TSLIG3C, PTBP2, KRI1, C2orf69, ABHD13, MCM9, FBLN2, DCTN4, NUP43, NFKBID, SPAG9, SETD1A, PPM1L, CXCL8, ENPP2

Column: pcbi.1010761.s009.xlsx-Epi_GEMs-V1723
Genes (47): HPGDS, RHOQ, HPGD, RNF169, XIAP, ZNF783, C15orf40, POMT1, CPSF7, TSPYL2, GABARAP, ATP11A, SBF1, TFCP2, PPP2R5A, MTM1, NOTCH2, SHPRH, C2orf76, VAV3, NCOA6, NOTCH1, SNAPC1, ZNF181, NEDD1, TMUB2, UGGT1, CENPW, GMFB, DSTYK, CD226, LFNG, NEK5, CIART, PCYT1A, SFRP1, RAD17, MED16, ETS2, ATMIN, RBM15, EXTL3, FHOD1, NOP9, KLK11, ZNF362, SLC25A38

Column: pcbi.1010761.s009.xlsx-Epi_GEMs-V1724
Genes (46): EMP2, KRT15, DCLRE1C, PAXIP1, TDRD7, ANKH, MTUS1, DOCK11, CCDC88A, FBXL20, GOLPH3, PDZK1IP1, ZFP62, MTG1, MACIR, CCDC102B, DENND4B, CCL4L2, CCDC28A, SLC6A6, DUSP6, REL, PADI4, FAR1, PRR5, DAPK2, LPCAT4, PIBF1, IQSEC1, DDX51, TUBB4B, IFITM1, SEC16A, FBXO28, SMCO4, IRGQ, C2orf68, FTH1, MIS18BP1, ZBTB14, GDAP2, ORAI2, RFWD3, ZNF7, CXCL10, DPYD

Column: pcbi.1010761.s009.xlsx-Epi_GEMs-V1725
Genes (42): BICDL1, RLF, BTAF1, ALDH3A1, SWAP70, ST3GAL5, KLHDC4, EGLN1, THBS1, MX2, SMG7, PPTC7, ZBTB48, CRIM1, MYADM, DAAM1, ARHGAP25, AP1G1, SPATA20, ZBTB7B, STRIP1, RNF43, MGP, TGFBRAP1, TASOR, SKI, KLHL36, PLEKHH2, TSPYL4, PAPOLG, ZXDA, EVI5L, SLC12A6, SOD3, GALNT2, RIN3, SNN, RPS6KA3, RBM14, PDGFRL, TMEM143, FKBP15

Column: pcbi.1010761.s009.xlsx-Epi_GEMs-V1726
Genes (44): SMAD4, DSTYK, AGMAT, ZNF8, BCL2, CSNK1G3, ZNF799, YY1AP1, CCDC80, ZNF550, FCF1, BMPR2, ZFP91, HUS1, CDK11A, DYNLT2, PCNX4, ZC3H12A, ZNF92, TLNRD1, WDR59, NACC2, ACP6, USP9X, INO80B, CLCN5, ZNF12, PARD6B, SERPINB3, GJA1, KLHDC10, ZKSCAN8, CABIN1, KDM2B, TNIP3, MON2, RPGR, MILR1, NFYA, KANSL3, CHFR, EMB, ZNF280D, MDC1

Column: pcbi.1010761.s009.xlsx-Epi_GEMs-V1727
Genes (46): TTC31, ISG20, HCFC2, GZF1, GABPB2, PITPNM1, PSME4, ZNF407, BAZ2B, TBX1, ST3GAL5, FES, ZDHHC2, MSH3, ARNT, KCTD20, RAD51B, AKAP11, ZBTB43, XRRA1, TTC21B, KIAA0319L, STX3, VCPKMT, SGF29, SIRAL2, AKAP7, DCAF8, TTN, ZBED6, MSL2, ZFP62, IRAK4, RBSN, AK9, N4BP2, MTRFR, PSTPIP2, TSPYL2, MICAL1, CES4A, INAFM2, CCL4L2, LTBP4, TLE1, DZIP3

Column: pcbi.1010761.s009.xlsx-Epi_GEMs-V1728
Genes (45): NOL12, MGA, SLC8B1, RB1, LRRC14, LMO7, STXBP5, SCX, ZNF266, KRI1, NIPBL, RFX1, PWWP2A, WHAMM, AIF1, CAPN10, PPP6R1, PDPK1, SNX10, CYB5D1, AP3M1, FCHSD2, PRMT7, KCTD20, NIN, MRTFB, KCNJ2, CCDC50, APOBEC3F, USP20, FYCO1, H4C3, PFKFB4, IL21R, LRIG1, MT1X, POGK, PTER, MAP2K6, TMEM106B, ANKRD49, MLYCD, PPP1R3E, DIP2A, SAMSN1

Column: pcbi.1010761.s009.xlsx-Epi_GEMs-V1729
Genes (39): ADM, TACC3, MED14, YPEL2, VPS50, SATB1, APCDD1, FAM53B, WASHC4, FNIP2, SUPT6H, SLC35A3, TFCP2, SPRTN, ASB8, XRRA1, N4BP2, PTPRJ, KLHL15, TRMT6, PIK3CB, DCAF8, SGF29, CPSF2, ULK4, NECTIN2, MKNK2, ATG7, KDM4B, RIN3, MYC, ZG16B, RALGAPB, PHTF1, BRD10, GDAP2, ZCWPW1, ARHGEF40, LRIF1

Column: pcbi.1010761.s009.xlsx-Epi_GEMs-V1730
Genes (44): RHOBTB3, PATL1, MKLN1, PSTPIP2, ZNF273, ZBTB1, H2AX, DENND11, ARAP1, YOD1, OLFM2, ASCC3, IGF2R, SORL1, MKNK1, TMEM80, CNOT9, STYX, SLC60A2, CHRNB1, LRRC8B, LENG1, LRRC8D, PDPN, KPNA2, SRF, PIDD1, MAP3K1, CSRP2, POGLUT1, RBM14, ASAP1, KMT5B, SCX, AQP3, COL9A3, SH2B3, USF3, TTC39B, TCHP, TDRD3, ODAD3, TPCN1, WIPF3
